Paper: PMC12403584 (part 4 of 9)
Gene lists read by software from the paper's tables and supplementary files (Rummagene). Names were converted to human gene symbols, whatever the organism studied; row order is not kept.

Column: 12915_2025_2390_MOESM9_ESM.xlsx-Sheet5-Supplementary_Table_S4_Source_data_of_the_differentially_expressed_genes_in_multiple_compared_groups_in_Supplementary_Fig_S5b
Genes (1814): BIN2, UBE2G1, GJA1, APOD, PRKCB, AKAP12, ARID3A, PCDH17, BOC, COPS3, SERPINF1, ILF2, CTSS, CCN4, CNN2, IFIT1, SPART, FHL5, VCP, POLR2A, SELENOP, APP, ADORA2A, NEDD9, POGZ, GFPT2, TLE4, MAPK6, RPL13, ZMAT2, TNFSF13B, FAXC, RPS20, YBX3, NFKBIA, S100A13, ARHGAP10, TMTC2, RAB31, RPLP2, GM2A, CNBP, NMI, P3H4, CFD, SDF4, RPS7, DDX3X, CAVIN3, ETV3, RBBP7, EEF1G, YBX1, AKR7A2, CNDP2, BIRC3, CCL8, IL33, LCK, RACK1, SNX3, RNPS1, MIDN, PLAT, HS6ST1, ZNF503, PRSS23, ITGB2, ACTB, SYNE2, CCN1, CREBRF, FOSL2, DAP, UBE2I, PMP22, ILF3, HSPB1, MFAP4, MBP, RPL26, NREP, CORO1A, ECSCR, SPON1, NRP2, TCN2, EMC10, LMAN1, ISG15, RPS25, SCPEP1, SRSF2, PUF60, TCTN2, YWHAB, KIAA0930, SMIM11, COL8A2, SNRPB2, GASK1B, SELPLG, PSMB4, LSM7, COL11A1, GUSB, RBM17, BCAP31, MASP1, KCTD12, CSF1, ABRACL, CTDSPL, DNAJA1, NDRG1, NCOA1, ADGRG1, PIP4K2B, MYH10, SPP1, HNMT, PDE2A, PLK2, HPSE, SYNCRIP, VHL, LGALS7, PSMD11, LMNTD1, PRDX4, CD63, ERF, SLC44A1, ARIH2, CCPG1, BFAR, SLC38A10, PTGDS, FXYD6, ATP5MC3, ADAMTS1, GIMAP4, NUCB1, DSPP, CTR9, MAGOHB, RBPJ, SIK1, LHFPL2, FAM180A, CREB3L1, TRIM47, SNRPD3, PANK3, HMGCS1, S100B, ID2, SIRPA, CAP1, CPM, ZNF706, RGS10, S100A6, TNFRSF12A, AKR1B1, NBR1, CD82, NCBP2, CPXM1, BACH1, SYBU, MRC1, PLD3, ARL4C, HNRNPA3, ATP6V0B, TUBA1B, GPX4, NDUFB2, POLE4, ATP6V1F, HES1, GNG11, IGSF6, PENK, GFI1, SPOCK2, KRT18, TPBG, PTGER4, RSAD2, UBC, SMO, AGTRAP, TMEM219, GNG10, ACKR1, GADD45G, SLC25A3, HOXC8, IFIH1, IRF7, CANX, PDGFD, COL6A2, ADAMTS2, UGCG, OSM, GALNT5, KANK3, MIF, GLIPR2, MOXD1, STX11, CREB5, ATP5IF1, FBN2, ENAH, JUN, PODN, RPL18, IFITM1, CILP, ALOX5AP, AFDN, NPM1, SFN, AGTR1, HNRNPA0, CSF2RB, LAMP1, PSME3, CYP2R1, RPL22, MAPRE1, S1PR3, PFKFB3, CLIC4, CPSF3, SLC41A2, PLXNA1, FOLR2, ADAP2, PPP1R14A, DAB2, LOXL4, PKD1, CA4, TACSTD2, LONRF3, IST1, PRKCH, RPL27A, RPS15A, DDIT4, AFF3, CDH13, MYC, FAM111A, CTSB, SAT1, TPM3, BTG2, PRXL2A, RPL6, NKG7, FASN, BRD2, GNB4, PJA1, NCF2, AP2A2, EBF2, NDNF, PARP14, CHIA, DLL4, PTP4A3, FABP4, DNMT3A, MGP, QSOX1, IQSEC1, SERPINB1, NFE2L1, SP140, CBX5, PXDN, CAT, SQLE, MAGI1, CRISP3, CD151, PPP1R3C, RPL32, CHST7, MEST, NDRG2, CTSH, COL12A1, EEF1D, ACP5, PDE4B, ATP5PB, ALK, RIN2, LPL, CAVIN2, CDC42, CNOT9, CHPT1, EEIG2, RPS9, CCT4, ATP5F1B, JAK3, LMO4, PGD, PRDX5, ADAMTS5, DNM1, HSPG2, SGPL1, CASC3, GNB2, VAPB, CD34, HINT1, NDUFS3, RPL10A, C4A, GDF10, COL19A1, CYBRD1, ICAM1, SEC62, HSP90AB1, CREM, MATN2, PLCB4, RND1, SYNE1, NME1, MFAP5, STK17A, TMEM18, RCN2, FAM13A, SNX6, IQGAP1, TM4SF1, VCAM1, ID1, PDCD4, FOLR1, VPS4B, PSMB1, SNX8, B4GALNT1, LAMP2, TMED9, PRDM2, UBB, RPL3, RAB5C, MEF2C, IGFBP7, HYAL2, HERC5, EEF2, TMEM59, ITGA2, LAMC3, CTSA, NAALAD2, LAMTOR1, RNF122, PSMA2, EIF1, EIF5, NDUFA2, PGRMC1, ASAH1, STARD13, ACAT1, OAS2, HSPB8, TTYH2, SEMA3C, SRP14, TCEA3, CISD3, GGTA1, CD69, CPZ, ANKRD10, SBDS, SDCBP, RENBP, ITGB4, COL18A1, CYP51A1, RPS27, NAA20, COTL1, EMC6, IFNAR2, RHOB, DEGS1, GNS, PTPRF, PEPD, CS, ELN, ABI3BP, CADM3, RNF11, PLD4, MFGE8, CXCL14, CSNK1A1, TXNRD1, UAP1, HIVEP2, TOP2B, DST, RRAGC, REL, RPS14, PTBP2, P3H2, COPZ2, C1QTNF1, S100A2, SLC38A2, CISD2, DDX42, MRPS6, PEBP1, SERTAD1, COL6A6, CREG1, NDUFV3, GABARAPL1, RPS29, STAT1, FLT1, PALMD, MAP2K3, RGS5, NUCLEOLIN, RIIAD1, CAMK1, EGR2, CD55, FBN1, CHD4, PCOLCE2, SNU13, NINJ1, DDT, SRI, RICTOR, TNFAIP3, ATP6V1H, ITGBL1, BCL6, LRIG1, CRIP2, SNTB2, ATP6AP2, PRTFDC1, CAPG, PPIA, AK1, PLEC, FERMT3, LAMTOR3, SLC39A1, ALDH9A1, MYO5A, PLSCR4, PSMD2, PXDC1, NEK6, ATP5MF, MFHAS1, HSPA8, ANXA11, FCER1G, BGN, GPC3, PIEZO2, DAZAP2, PML, NAAA, KITLG, CAPZA2, CENPP, PHF5A, RPL27, MAP3K7CL, ITIH5, PFDN2, SLC66A1, PBX2, SETX, F2RL2, SMYD4, LUM, TGFBI, MARCKSL1, SELE, STAB1, VAV1, PSMD8, SMPDL3A, RORA, DPM3, PHLDA2, GLRX5, TOMM22, EPC1, ECHS1, SPNS2, SCUBE1, NES, JUND, MANSC1, SLC9A4, ATP6V0E1, EPAS1, PGK1, EMILIN2, DOCK9, CBX6, LGMN, OGT, ATP5PO, PRKX, COL4A1, CD53, CD163, PAK3, EIF2AK2, PNN, TENT5C, CYSTM1, RAPGEF4, COL7A1, MEDAG, IL2RA, HNRNPA2B1, SMAP2, PTPRM, LAMA2, C1QC, ABCC1, ADH1C, PPFIBP1, COX6C, CIRBP, DYNLT3, RARRES1, IRX1, RSRP1, MYO1B, RPS17, PFN2, PSMC2, CRLF3, FBLN2, IGSF10, PDE4D, ZBTB20, RPL12, NDUFS7, SSBP1, MMP27, TTLL12, FDFT1, SPRY2, FIBIN, ARL6IP1, PLPP1, SSR1, SLA, YWHAQ, CRISPLD1, PRSS12, SKP1, DDB1, SLC7A10, S100A11, SPRY1, AHNAK, BCLAF1, PRELID1, CDK2AP2, COX5B, COXFA4, PLAU, C4BPA, HERPUD1, BAG3, C1QTNF5, RPS21, ANXA1, FSCN1, EPS15, TMED3, PHLDB2, KDM1A, EIF4H, CLTA, CDO1, KLHL21, QDPR, MAF, FNDC1, XBP1, RPL9, ACO2, PIK3R1, TIA1, ARHGAP21, INSIG1, WBP1L, BTF3, ETS1, MPP1, EID1, PLTP, LIMA1, LCP2, COL15A1, UBE2Z, TNFRSF1A, LTBP1, BCL2, GABARAP, AR, GLRX, FGFR2, CLEC3B, LMNA, IL4R, EIF4A2, MAML2, DDAH2, ATP5F1C, SPARC, BCAS2, LYZ, SLC2A3, SLIT3, ADH5, ARL8A, CLSTN2, XG, FMO1, ZFP36L2, SLAMF8, SPINT2, CCDC80, DSE, MEOX1, CSMD1, SMARCB1, COXFA4L2, PLCG2, IRS2, NECAP2, TRIO, OSMR, NOSTRIN, HOXB7, MMP9, IGFBP6, RBM3, ZRANB2, SERPING1, AGPAT3, PTGES, PPP2R1A, THY1, PRDX2, VAMP3, TNFAIP2, TLE5, ITM2A, PLEKHA2, MS4A7, RPLP1, IFI44L, GOLIM4, TUT7, SVEP1, RNH1, CHRDL1, SFXN5, TENT5A, SLC7A11, AREG, HDAC2, RPL15, RNASEH2C, MYH11, NDUFC2, SLC6A6, SEMA3E, HEXIM1, ITM2B, B2M, SLCO2B1, EFEMP1, SMARCE1, HNRNPA1, ATP9A, THRB, INSR, CD44, QPCT, RPL21, FRA10AC1, PELI2, PRDX3, ARHGEF10L, PGLS, PPL, ACAT2, ATP6V1B2, RPS11, C1S, NDRG3, TIPE1, MTCH1, G0S2, OSBPL6, MTA2, CYLD, HERC6, ZFHX4, C3, MACROH2A1, CRACDL, BOD1, CCL2, SYS1, ZBTB16, SLC16A7, ZFP36, ECM1, NPC2, CDC42EP4, ATP5PF, NELL2, ABCA1, PI15, SGCG, NUDT21, FDPS, RBM24, EIF4A1, MILR1, PDE9A, DUSP1, ADAM8, LYSET, MED1, ARHGAP28, CDKN1C, SNRPG, DTD1, IGDCC4, TMEM35B, NUCB2, LAMTOR5, RAPH1, PCSK1N, DPP7, KLF4, HNRNPDL, CAPZB, PEG10, IGF2BP2, JUNB, ATF4, TPM4, NR4A2, JAM2, RAN, SFRP2, BTNL9, NASP, DNASE2, IGBP1, PLXDC1, HGSNAT, IL6, THBS4, FAM110D, SEMA6D, RASD1, CD72, VKORC1, CCNI, RPS13, HACD4, APOE, ARSA, HOMER1, DYRK3, IL2RB, LAP3, ARG1, C2CD4B, RUNX1, GREM1, FOS, SETD5, CAB39, FAM20A, CALD1, NUCKS1, EFNA1, TGFBR3, NACA, S1PR1, HMGN3, MOB1A, ARID1A, SFRP4, DRAM2, COL24A1, COX7C, SOD3, PSMB5, SEMA3B, IGFBP2, ADAM22, SNRPE, CITED2, ARPC2, SPCS2, FKBP11, CDON, DOCK10, SNRNP200, DNAJB1, HTRA1, PLEKHA5, DUSP22, CD68, DDOST, ACKR3, LAPTM5, PPARGC1A, PCOLCE, OLFML2B, SEM1, DCLK1, PTPRE, OSER1, ASAP3, ATP6V1E1, PPIF, VEGFA, RNASET2, CITED4, STT3B, SLC75A1, PRICKLE1, CENPF, GNPTAB, SOX4, CTNNA3, RXRA, BTG3, MAFF, SETBP1, NT5E, FAM168B, VDAC1, APLP2, SMPDL3B, APOLD1, ID4, GPR132, MYDGF, TSPO, AGRN, RPS16, SOX17, GALNT17, TXNDC17, PDK4, MAN2B1, KIF2A, ACTG1, TKT, ITSN1, ARID5B, EWSR1, CBR1, ADI1, MSX2, AHCY, PTGR1, GRK3, SNRNP70, ANXA2, RPN2, IKBIP, COL5A3, FAM91A1, EEF1A1, IER2, ATXN10, FARP1, FBLN7, SNED1, ATP6V0D1, CCDC47, CLEC1A, CEBPD, LGALS9, SLC22A5, COX6A1, SEC61B, AIF1, LEPR, SLPI, RPL4, FAM107B, OTUD1, COL1A2, ZCCHC3, CGNL1, FBXO24, ADGRL4, RHOBTB3, ISCA1, LRP1, AMIGO2, GALNT15, GADD45B, CXCL2, ENPP2, RPL7A, YWHAH, RPS15, GJA5, ZDHHC3, LAPTM4A, RPL34, MAGEF1, RPL11, REEP5, RAB13, TSPAN3, LOXL1, CELF2, HNRNPD, PDGFA, IFI6, PRDX1, ELOVL7, ADAMTS15, LCN2, CAST, TOB2, GJA4, PPP2CA, BEX3, SMAD1, GPI, HMGA1, CGREF1, ACSS3, PRCP, RPS3A, RGCC, SLC39A7, GSTA4, SLIT2, NCK2, COLEC12, SORBS2, ABCC11, SQSTM1, OTULINL, PI4KB, TAGLN2, CXCL8, RPS27A, PTPRD, METRNL, ATRX, SPOP, SPECC1, RPL37, RPL30, EPB41L3, MAGED1, RETSAT, ARRB1, IGF1, S100A4, SLC49A3, CCR4, LIG3, SKIC8, LDLR, SERPINE1, AQP1, ATP5MC1, EDNRB, GJC1, ZEB2, PLIN2, CFDP1, NAP1L1, NTAQ1, CDC42EP3, SSB, COL1A1, RPL36AL, SAMSN1, PDXK, SNX7, PPP1R10, EIF1B, CLEC2D, RPL19, CST3, SEC11A, FAM204A, HACD3, PERP, PLEKHA8, SCARA5, MAP3K8, CYYR1, RASSF2, CTNNAL1, NEGR1, MAP2K2, TCF7L1, GNB1, UBASH3B, DCAF5, SMARCA5, HSPA4L, TINAGL1, THRAP3, IFI30, ADAMTS9, GPRC5B, SQOR, ACSL5, ABL2, RPL29, FJX1, EIF4EBP2, MRPL20, COL3A1, INHBA, S100A16, AFAP1L2, GNPDA1, SET, SLC25A6, VPS35, RBM8A, NFKBIZ, FAU, VIM, TFEC, COL21A1, RPS18, FZD2, RBM4, KYNU, GLMP, RBMS1, CFP, H2AZ1, ARHGEF3, FKBP1A, CD93, NTRK2, CAVIN1, ZNF750, HNRNPF, CTHRC1, GAPDH, OLFML3, MRAS, PSIP1, NIPSNAP2, TNFRSF18, HADH, PLVAP, ARSB, LMO2, SNX5, RAMP3, CCT8, CFH, SLC5A6, RPS5, S100A1, BNIP3, SH3PXD2A, RETREG1, NDUFB3, RPL14, MICOS10, XYLT1, C1QA, UNC93B1, HP1BP3, PLEKHB2, HEXB, RPS8, FYN, VCAN, SHROOM4, MAGI2, SLBP, FABP5, PTP4A2, EEA1, EGR1, LPIN1, CCN2, CKMT1A, RPS4X, SLC45A4, DHFR, ARF1, SVBP, ATP6V1G1, BASP1, IL6R, PTPRB, UBE2L3, PSMB7, FGFR1, MYBL2, TWIST1, CDC34, DUSP5, RPS12, DNAJC3, LARP6, PSME2, DCHS2, COX6B1, DPEP1, HSPA1L, PIP, C1GALT1, SLC12A7, ZNF704, TALDO1, DGCR6L, THBS2, PNRC1, ERP29, TSC22D1, IFNGR1, RPL5, ATP5MC2, LPAR6, PTH1R, MAP1LC3B, NOCT, GASK1A, PLA2G7, GADD45A, IL11RA, DKK2, RBBP6, KERA, PIK3AP1, SLC1A5, PHYH, PI16, GPNMB, CRYAB, VAMP8, EPM2A, RARRES2, COL14A1, RPL8, SDC1, MAPK1, DUT, VGLL3, DPH3, IL21R, KAT6B, LOX, ATOH7, KCTD20, TRMT112, CCDC152, ST3GAL4, CBX1, ANG, ZNF395, TFPI2, IFNGR2, XTBD1, BLVRB, NFIC, PTPN18, UACA, RPL28, LXN, FMOD, PRKACB, HSP90AA1, LGALS3, PRELP, IPCEF1, KLF6, BMP4, ARL4A, SCAND1, AP2M1, PHLDA1, EMP1, OST4, ZC3H12C, WWTR1, S100A10, RIMKLB, ANAPC15, TMEM97, BHLHE41, DCN, MRI1, TNS2, SLC25A5, PTGIS, CRIM1, SP110, LY6E, FGD2, BRI3, OSR2, PPT1, CDH5, CALCRL, PRRG4, MX1, ARHGAP31, RGS16, DPT, ENSA, COMT, GPR153, PSAP, TLR2, NUSAP1, ABLIM1, ACTA2, LRRC32, GFRA2, NPDC1, CHPF, SLC38A1, PKIG, MAPRE2, EMILIN3, FGL2, SRSF5, HMGN2, DPYSL3, RPL7, SNX14, RPS24, APCDD1, MRPL24, ODC1, ALYREF, LTBP2, TMEM248, CAV1, GNGT1, ALDH7A1, CSNK2B, LTF, MDK, RPS6, UBE2H, HOMER3, ATRAID, EIF3I, HMGB1, SLC66A3, CD320, RGS2, LAMA3, LRRC23, GIMAP8, ANXA8, IWS1, SHC1, TRA2B, EMX2, CNMD, TGFBR1, SNRPD1, ATP1A1, SEMA3G, GPX7, OSTM1, MECOM, ANGPT1, EIF3A, FSTL3, HTATSF1, RPS23, CDKN1A, RPL31, ANXA5, GIMAP6, ADAMTS4, NDUFS4, SUCLG1, NDUFS5, RPL37A, IER3IP1, S100A12, KARS1, TUBA1A, SMIM3, STAT5A, TIMP3, RPS28, WBP11, GBA1, HFE, OMD, TBX3, RCN3, TUBB, DDR2, API5, DCTN4, DUSP4, THBD, CHCHD7, WDFY2, CHI3L2, LGR4, KRT19, CD74, CTSK, NFIL3, HEXA, RUNX1T1, RPSA, NHERF2, LRCH1, LY96, YKT6, SDS, IRX2, RAMP2, GMFG, CSTB, LIPA, NPL, M6PR, SDC2, TUBB2B, ATP6V0C, EMP2, FUS, LYL1, MSR1, KHDRBS1, RPS3, LMAN2, LEPROT, PEMT, PPIB, ARL8B, HNRNPC, HSPA5, TSPAN17, RPL17, HNRNPH1, CBFB, TUBB4B, ADIRF, MDFI, MRC2, SCIN, NDUFA10, FLNB, NCKAP1L, PTPN1, CNKSR3, PTMA, CHD6, CALM3, ARPC4, RRAD, DENND2A, PROS1, DBI, RPL23, SHB, NCOA4, PMEPA1, BCAM, COL16A1, ENO1, AGPS, HSPB6, TWIST2, AKR1A1, VPS26C, POLR2K, THSD4, GPX1, TCF3, PCBD1, P4HA1, RPL26L1, PTAFR, ACTR2, EDN1, RPL35A, CD14, ALDH1A1, MARCKS, NEDD8, C7, LAMC1, CD300A, EPSTI1, PTGFR, TNFSF10, IRF2BPL, CEP85, TSPAN11, HNRNPR, NEO1, GRN, NR1H3, GGA2, FKBP7, UPP1, ETS2, RBX1, PLPP3, CLEC11A, CTSL, TPP1, ECHDC1, HNRNPK, SCARB2, CTSD, ALDH2, TXNIP, MYADM, CKAP4, PLP2, RASSF1, SMARCC1, MSMO1, TSPAN6, MGST3, EMILIN1, GPRASP3, PDGFRL, ZNFX1, RCAN2, GATA2, SERPINB9, SERBP1, CRABP1, VPS13C, SH3BGRL, IER3, FKBP5, ANP32A, MYCT1, CYBA, EIF3L, CARMIL1, TSPAN9, OAS1, SFRP1, NUPR1, ANTXR1, PTX3, NFIB, CSRNP1, ERH, GUCY1A1, TBC1D8, ANGPTL4, GFRA3, CHCHD2, SDHA, ZFAND5, ATP2B4, PPCS, DNAJC8, BIRC5, ITIH4, FTL, PER1, CXCL12, ERG, RDH12, BIN1, RALY, IGF2, GLTP, AP3S1, AEBP1, SRRM2, BTG1, ARRB2, GBP1, KRT8, ERRFI1, BHLHE40, CLEC14A, FN1, CSF2RA, CACNA1E, HSPH1, RAD23B, KPNB1, GLUL, SPTY2D1, MMRN2, SDF2L1, LMCD1, SNX10, TNC, RPS26, IER5L, ZFAND2A, CLU, SLC44A2, EBI3, RNASE4, ITGA6, PLBD1, ARHGAP24, MAN2A2, MYO1F, ZC3H10, FAM180B, NFE2L2, FMO2, HNRNPM, RPS10, DACT3, AP1B1, CD302, FXYD7, RPL23A, F13A1, EFNA5, TAGLN, LCP1, LGALS1, DYNC1H1, OS9, SDHC, SMARCA1, GEM, CCL26, EFHD2, LRRN4CL, COL6A3, FCGRT, CCND1, SUMO2, NCF4, TP53BP2, PDE1C, RPL36A, CLEC2B, MGAT4A, GALNT10, SERPINH1, SON, RPS2, PLXNC1, MED13L, HPD, FLNC, LSM5, C1R, ROBO1, RPL39, RPL18A, MTCL3, PLAUR, FNBP1L, BNIP3L, HSPA6, CHP2, TEAD1, PDLIM1, CYBB, NSA2, RPL36, BLNK, PLXDC2, CX3CR1, MAP4, TANC1, SSPN, NCKAP5, HMGN1, GGH, PEG3, CCL14, CKS2, CD9, STMN1, VAT1, EVA1C, BLOC1S1, COPZ1, SOCS3, C5AR1, SYCP2, ATP5F1A, CCDC88A, PRRX2, RAB10, LDB2, PFDN1, UTRN, ZNHIT1, TSC22D3, CTSC, CDC50A, TMSB4X, RPS19, CTSV, TXN, FOSB, ERLEC1, FLII, PSMB2, NBL1, RAC3, PRICKLE4, IER5, CD46, SORT1, NDEL1, ROGDI, RNF187, ACSL3, P4HA2, CD81, CHD3, PGM5, PRNP, NFKB1, MFSD1, MAN1A1, LURAP1L, ATP5F1D, LDHB, NFKB2, ADGRL1, PEDS1, EFR3A, CAPRIN1, DBN1, SELENOM, PLEKHM2, PTN, TBC1D24, ATP8B1, LYVE1, CRISPLD2, PAH, RPL24, TMBIM1, RIGI, MTSS1, IGFBP5, SOD2, PIM3, VSIG4, RPL38, HPSE2, ZNF277, CSF1R, RAB11FIP2, SEC61G, PTP4A1, SPSB1, C1QTNF7, EMCN, PDGFC, MMP14, ELOVL6, CXCL16, TOMM7, CEBPA, POLR2G, RHOJ, F2R, COL27A1, RHOQ, GLRX3, EML4, SNRPF, RPL13A, EIF3E, LLPH, LRRC43, MGST1, VWF, DDX17, TBC1D1, ID3, FLCN, TIMP2, GLB1, HBEGF, EIF3F, IL1B, RPL35, SSRP1, DES, BEND5, COLGALT1, USP18, HDAC3, BMP2K, PECAM1, S100A14, GAA, CLPTM1L, SCAMP2, GNAI2, ATP5MG, PDZD2, AP2S1, ZC3H12A, PSMA7, UBE2E3, ATP2B1, TIMP1, CHN1, REEP3, CLTC, ADGRA2, CPPED1, LITAF, SPARCL1, IRF8, NIBAN1, GOLM1, CKB, RNF130, LAT2, UQCR10, IL1A, CFLAR, PDPN, FRMD4B, OLFML1, ARPC1B, EMD, BOLA2B, CGA, NDUFB8, FAP, FBL, CTSZ, IFITM3, TMSB10, ATP5MK, ADCY2, FAM167B, C1QB, HK3, UQCRB, HUNK, RCN1, PTGFRN, RPL10, MSMB, PTPRJ, CALM2, TMEM100, ECM2, CLIC5, CKS1B, APOA1, MAFB, CACNA2D1
